Paper: PMC12891293
Source: Rummagene, which extracts columns of genes from supplementary tables. Genes are given as human symbols even where the study used another organism, and not in the table's order.

Column: 12672_2026_4423_MOESM1_ESM.xlsx-TableS4_union_up_down-x
Genes (351): NUDT18, SLC7A6, ENTPD1, PDCD2L, ASXL1, WDR5B, C6orf132, SNX10, ECHDC2, IRX2, DEPDC1, CD163, NLRX1, BICDL2, HSPA13, TP53I3, SOSTDC1, PSIP1, CRISP2, CIP2A, SAXO6, SFTA2, MGLL, TRIP13, PRSS22, TRMT2A, FBXO45, FOXM1, PPP1R3C, CFD, ANKIB1, SLAMF8, CPEB2, RHOD, ZNF200, AP3M2, ARLN, CEP85, LHX2, ARL2, SLC16A9, PRRG2, OSBPL11, CERS6, SLC5A1, KIF18B, ADAMDEC1, MYOM2, CRADD, PLEKHN1, MELK, TOLLIP, PHLDA3, QSOX1, CASTOR1, LSG1, HLTF, TPRG1, COX17, RBM20, RGS1, MTF2, INSYN1, HMCES, CFAP44, NUF2, CSE1L, SCG5, TADA2B, PLSCR1, C3orf52, MMD, SMPD2, CRYL1, PHYHIP, MYNN, VEGFA, C3AR1, TMEM140, THSD4, UPK1A, BEND3, ANO10, CDC25B, EPHA1, ABHD10, PEX13, WDHD1, C18orf54, DNA2, ZSCAN18, PIGX, CD274, GCFC2, MMP28, DBF4, SLC15A1, SPTLC3, NUP85, PARP9, GYS2, IGSF6, CCDC9B, KNTC1, STAT1, SLC39A11, SMC4, CCDC77, U2SURP, AXIN1, ATAD2, PLOD2, CEP192, CIMAP2, SLC25A33, FUCA2, SLC38A6, ZIC2, PARPBP, KCNS3, HAUS5, PLA2G4F, HPS3, AIM2, HOXC6, FAM219A, PIK3R3, CCDC93, FMO2, NEDD4, UGT2B28, TTC13, USP18, DMKN, PEBP1, RPAP3, CLCN6, CRCT1, HMGB3, FAM216A, KIF23, OR2F1, ZNF91, SLURP1, CTHRC1, MICB, CELSR3, SYNGR1, EEIG2, ACAA1, NUP107, TFDP2, COL8A2, CST6, TMEM39A, STN1, TNFSF13B, CDA, SLF1, PACC1, GBP1, HACD3, CPSF6, CERS4, ZYG11A, RNF13, DTX3L, NEU1, KIFC1, GALNT5, ECT2, SHROOM3, SLC7A7, SS18L1, ZNF844, CNTLN, RSPH1, CYP27B1, MCM3, MMEL1, COQ10A, G2E3, GOLIM4, TBC1D15, SPP1, PRSS2, ZMAT5, AIF1L, MYL5, PIF1, TYMS, MSH6, ZNF26, CTTNBP2, NOM1, GBP5, TLR2, ZSCAN26, CHMP6, MEST, TEFM, BCO2, RNPEPL1, XPO1, COMMD2, ANKRD35, PLA2G7, LHFPL2, CMKLR2, RAB11FIP1, ABCF3, TANGO6, ZNF318, MMP12, APOD, RFC4, ZNF280C, HAUS6, PCGF6, RPS6KC1, TAF2, TUBGCP4, MLF1, PGR, CSTF3, ATP13A3, SLC52A3, PEX11G, IFI44L, STRIP2, CAB39L, SMIM5, ABHD3, E2F1, EPHX2, FOXD1, MYZAP, KIF14, NEMP1, PHACTR4, NEK2, RBM12B, PLAUR, ARHGAP10, C5orf34, ARHGEF10L, ACOT9, MAB21L4, ATAD5, SNRNP48, CXCL14, NDRG4, AGPAT5, GREB1, MNAT1, ASAP1, CBX3, GPR19, FAM3D, CA9, CENPN, ALOX12, RAB23, TOM1, IQCB1, HSPBAP1, TIMM23B, CEP97, WBP11, CYP4F22, ALAD, SERPINB1, AHCTF1, EMP1, SUPV3L1, GAS2L3, RAET1E, FST, MPP3, ANGEL2, URB2, LRRC8D, ALOX15B, POLQ, ITPR2, B3GNT8, CRISP3, HOXD11, APOC1, MCOLN2, DHX36, PLEKHF1, GJB1, GSTA4, NCAPG2, BRIX1, CUL2, ANKRD36, MVB12A, ID4, OPA1, PLIN3, RSRC1, EED, TCF7L1, ZNF506, ACTR3C, CRYM, ZBED2, MOCOS, TBC1D23, GEMIN2, ALG10, PHLDA1, NOC3L, RECQL, MAB21L3, FLVCR1, LARS2, ARFGAP3, CORO1C, FBXO5, ATP2C1, CCR1, MBD4, SLC46A2, ADPGK, WDR53, CLEC14A, TTC31, GOLT1B, TMEM132C, ANP32E, LHPP, UHRF2, PRKCI, ACTL6A, GABPB1, DDX60, C1QC, FN3KRP, ZBTB2, NUP155, EDN3, KPNA1, TOPBP1, THAP8, MTR, FCHSD2, RAPGEF3, SNRPA1

Column: 12672_2026_4423_MOESM1_ESM.xlsx-TableS5_Module_genes-x
Genes (159): CD27, TOX2, CD8A, CLIC2, P2RY13, SLAMF8, TBC1D10C, IGLL5, EOMES, FCGR2B, EVI2A, LCP1, RASAL3, TENT5C, HLA-DMB, PIM2, RASSF2, CYTIP, GPR171, FYN, MZB1, ALOX5AP, GLIPR1, CHI3L2, RHOH, RFTN1, LGALS2, C16orf54, JCHAIN, CPVL, CD83, ITGAM, ST3GAL5, LAT, RIPOR2, SLC7A7, HLA-DPA1, TRAT1, ICAM3, TNFSF13B, RASGRP1, SLAMF7, CD3G, CALHM2, THEMIS, CD2, CSF2RB, GIMAP7, GLIPR2, PTGR1, FCRL5, THEMIS2, CXCL13, HCST, DERL3, SAMSN1, ITK, VCAM1, CTSS, FMO3, LY96, TSPAN33, MS4A1, C1orf162, CCL22, ARHGEF6, IL1B, PARM1, FERMT3, CCL5, ICOS, ITGB2, FGL2, CRTAM, RUBCNL, SASH3, LAIR2, CD300LF, TYROBP, CD69, TNFRSF1B, GPR183, KLRB1, FKBP11, CCL18, LCK, BCL2A1, C1QA, PPP1R16B, GPR18, MAN1A1, MXRA5, EVI2B, HSD11B1, CXCR4, LAX1, CCL4, CORO1A, GPR34, LYZ, VAV1, PNOC, CCL19, ITM2A, ADAMDEC1, LY86, P2RX5, GBP4, GIMAP2, CCR1, SELL, IL10RA, LAPTM5, IFFO1, IL7R, COTL1, MPEG1, APOL3, JAML, GMFG, SLA, NLRC3, BTLA, GBP2, GIMAP6, IL7, RCSD1, HLA-DQA1, IRF8, STAT4, ACSL5, IL21R, SH3KBP1, PVRIG, CCL21, CD48, MNDA, C1QB, ARHGAP9, GZMK, BIRC3, CD3D, ATF7IP2, CLEC4A, GZMA, TNFRSF17, CD52, MRC1, ITGAL, HCLS1, ZC3H12D, IL2RB, TIGIT, LRRN3, PAG1, MAP4K1, CD38, IPCEF1, GLRX

Column: 12672_2026_4423_MOESM1_ESM.xlsx-TableS9_genemania-network-Organism_H_sapiens
Genes (23): NR0B1, SLC7A7, OVGP1, ERBB4, SLC7A6, IGFBP1, HSD17B2, SLC7A9, JDP2, COPS5, PIAS1, PGR, ESR1, SLC7A8, KLF9, SLC7A10, RBM23, PAEP, BSG, ADAMDEC1, PIAS3, SLC3A2, RBM39

Column: 12672_2026_4423_MOESM1_ESM.xlsx-TableS9_genemania-network-Unnamed_1
Genes (19): NR0B1, JDP2, ESR1, BSG, PGR, ERBB4, PIAS1, SLAMF8, KLF9, SLC7A9, RBM23, OVGP1, COPS5, SLC3A2, ADAMDEC1, HSD17B2, SLC7A7, SLC7A8, SLC7A10

Column: 12672_2026_4423_MOESM1_ESM.xlsx-TableS17_RBP_table_clusterNum_3-RBP
Genes (6): TARDBP, SRSF2, CELF2, SSB, ELAVL1, DDX54

Column: 12672_2026_4423_MOESM1_ESM.xlsx-TableS18_TF_net-TF
Genes (137): IRF4, ASCL2, SUMO1, SRF, BHLHE40, BCOR, SPI1, EZH1, ZNF92, BRD4, MAFK, ARID3A, POU2F1, FOS, ZEB1, PBX1, SP1, RUNX1T1, BATF, CTCF, JUN, ERG, GATA4, FOXA2, TCF12, HDAC1, GATA3, RBPJ, MRE11, STAT5B, YY1, TEAD4, ETS1, VEZF1, TAF1, EWSR1, FOSL1, CREB1, E2F6, SMC1A, HSF2, MXI1, NRIP1, HCFC1, HNF4G, ATF3, STAT3, USF2, EP300, TFAP4, CREBBP, NOTCH1, TFAP2A, CDK9, RXRG, MED12, CHD1, SP4, SPIB, KLF4, MITF, MAZ, ZBTB17, CBFB, TCF3, STAT4, PBX3, PGR, NKX2-1, FOXP3, GABPA, ZNF384, FLI1, HNF4A, KDM5B, ZBTB7A, MECOM, TFAP2C, AR, ATF1, JMJD6, GATA2, MYOD1, GATA1, MAFF, CEBPB, NFE2, RYBP, RXRA, LMNB1, ESR2, MYB, NR2F2, STAT1, CTBP2, BACH2, MYH11, SMARCA4, SMC3, HDAC2, RAD21, FOXA1, BRD2, TAF3, HEY1, EHF, FOXP1, EGR1, EBF1, KLF9, ASCL1, ARNT, RUNX3, LMO2, RBBP5, NFIC, WDR5, TP63, JUNB, NFYA, CTCFL, KDM4C, USF1, ZNF263, UBTF, IRF1, ELF1, NANOG, ELK3, POU2F2, STAG1, CEBPA, RNF2, MAX, CEBPD, KLF5, TBP
